Paper: PMC7164636
Source: Rummagene, which extracts columns of genes from supplementary tables. Genes are given as human symbols even where the study used another organism, and not in the table's order.

Column: pone.0231898.s004.xlsx-Tabelle1-Table_S3_Shared_sets_of_dysregulated_genes_identified_by_comparision_of_mouse_podocytes_of_miR193a-induced_FSGS_and_glomeruli_of_human_FSGS_biopsies
Caption: Cd24, Cd44, Plau, Umod and many novel genes not associated with FSGS so far (**S3 Table**)  Shared sets of dysregulated genes identified by comparision of mouse podocytes of miR193a-induced FSGS and glomeruli of human FSGS biopsies.(XLSX)  Click here for additional data file
Genes (281): ABCC3, ABCC4, ABLIM1, ADAMTS1, ADGRG6, AIG1, ALDH18A1, ALDH1A1, ALDH1L1, ALDH8A1, ALOX5, ALPK2, ALS2CL, ANK3, ANPEP, ANXA1, AQP2, ARRDC2, ASRGL1, ATOH8, ATP1B1, ATP6V0A4, ATP6V1D, B3GALNT1, BACE2, BBOX1, BCAM, BCAT1, BHLHE41, BHMT2, BNC2, BOC, BRI3BP, CALB1, CARMIL1, CAV1, CCDC146, CCN1, CD302, CD44, CD53, CD9, CDCP1, CDH16, CDH5, CDH6, CELSR1, CGN, CHST12, CIAO2A, CIRBP, CLCNKB, CLDN1, CLMN, CLU, CLYBL, CMBL, COBLL1, COL14A1, COL16A1, COL1A1, COL1A2, COL3A1, COL5A2, COL6A3, COQ10B, CPM, CXCL1, CXCL16, DDAH1, DDC, DDX3Y, DEFB1, DENND2A, DHCR24, DLG2, DPYSL3, DYNC2LI1, EBPL, EDIL3, EHF, EIF4E3, ELOVL7, EMID1, ENAH, ENO2, EPHB2, EPS8, FAM110C, FAT3, FBLIM1, FDFT1, FHL2, FHOD3, FMO1, FN1, FOLR1, FXYD2, GALNT12, GALNT16, GATM, GEMIN6, GFRA1, GLIPR2, GLIS3, GMPR, GNL3, GNPDA1, GOT2, GPR155, GPR176, GPSM1, GUCY1A1, H2AC6, HACD4, HKDC1, HSPA8, HSPD1, HSPH1, IFT81, IL17RB, IMPDH2, IRAK2, IRF8, ITGA8, ITGB6, KCNJ15, KCNJ16, KCTD1, KIF20A, KLF7, KMO, KNG1, KPNA2, LAMC2, LDHB, LGALS3, LGMN, LHFPL6, LIPA, LOXL4, LRP2, LTBP2, LTBP4, MAL, MAOA, MARCKS, MECOM, MET, MGST1, MIOX, MOXD1, MRPS35, MUC1, NFIB, NHP2, NIBAN1, NME7, NMNAT3, NNMT, NOTCH1, NPR1, NRIP2, OCIAD2, OLFML3, PAPSS2, PBLD, PDCL3, PDE2A, PDGFRB, PDK4, PDZK1, PERP, PFKFB3, PGF, PGK1, PGM2L1, PHACTR3, PIGR, PIK3AP1, PLA2R1, PLAU, PLK2, PLOD2, PLTP, POLR1B, POLR3GL, PPL, PPP1R3C, PROM2, PRPS2, PRSS23, PSAT1, PSMG2, PTGER3, PTGFRN, PTGIS, PTGR1, PTGS1, RAB38, RAP1GAP, RASSF4, RBM47, RELN, RGS12, RNF144B, RNF145, RPL35A, SCG5, SCIN, SCNN1A, SEMA4D, SEMA6A, SERPINA5, SFRP1, SGPP2, SH2D3C, SHANK3, SHMT1, SLC15A2, SLC1A4, SLC35F2, SLC38A1, SLC38A6, SLC3A1, SLC40A1, SLC44A3, SLC47A1, SLC4A7, SLC6A6, SLC7A6, SLCO2B1, SLIT2, SLIT3, SMAD6, SMS, SOX17, SOX9, SPON2, SPP1, ST14, STK32B, SULT1C2, SUSD4, SYK, SYT13, TATDN1, TBC1D8, TFDP1, TGFBR3, THBD, THNSL1, THSD1, TIMM23, TJP2, TLR2, TM4SF1, TMEFF2, TMEM163, TMEM213, TMEM88, TMEM97, TMPRSS2, TNFRSF10B, TNFSF10, TOM1L1, TOMM5, TPD52L1, TRIM16, TSPAN1, TUBA4A, UBE2E3, UMOD, VAMP7, VLDLR, WASF3, WFDC2, WWC1, XAF1, XRCC2, ZNG1A

Column: pone.0231898.s004.xlsx-Tabelle1-Unnamed_4
Genes (42): ABCC3, ABLIM1, ALPK2, ALS2CL, BHLHE40, BNC2, CASP6, CFB, CLDN1, COBLL1, COL11A1, COL16A1, COL1A1, FOSL2, GPRC5A, HNF1B, ISLR, KCNJ16, LOXL4, MAFF, MARCKS, MET, PAPPA, PGM2L1, PLA2R1, POLR1G, PRSS23, PSME2, RASSF4, RBM47, RELN, SCIN, SGPP2, SLC38A1, SLC4A7, SMS, SOX9, SPP1, ST6GALNAC3, TGFBR3, TNC, TNFRSF12A
